Paper: PMC3749935
Source: Rummagene, which extracts columns of genes from supplementary tables. Genes are given as human symbols even where the study used another organism, and not in the table's order.

Column: pgen.1003585.s007.doc-0-Gene
Caption: reached genome-wide significance (P<5*10−8, Table 1). The top 100 ranking SNPs are provided in **Table S3**  The top 100 ranking SNPs associated with AAT serum level in SAPALDIA (N = 1392).(DOC)  Click here for additional data file
Genes (19): AMZ1 ASB17 GNG7 GTF2H1 HLX HSD17B2 KLF12 LRPAP1 MAST3 MFSD1 NRG2 NUS1 RPS6KA2 SERINC5 SERPINA1 SERPINA6 SERPINA9 SYNE1 WWTR1

Column: pgen.1003585.s009.doc-0-Gene
Caption: found near the SERPINA gene cluster among the 100 most strongly associated common variants (**Table S5**)  The top 100 ranking SNPs associated with AAT serum level, conditional on PI S and Z alleles in SAPALDIA (N = 1392).(DOC)  Click here for additional data file
Genes (23): ADARB1 ATP11A CSMD1 EPB41L3 FOXP1 GFM1 IER5 IL17RA LRRTM4 MAST3 MFSD1 MLF1 MR1 PDC PLAGL1 PTGS2 RARRES1 RASGEF1A SERINC5 SPATA13 TAF3 UST WWTR1
